Paper: PMC7619522
Source: Rummagene, which extracts columns of genes from supplementary tables. Genes are given as human symbols even where the study used another organism, and not in the table's order.

Column: EMS219137-supplement-Supplementary_Table_S2.xlsx-Peptide_counts_used_for_analysi-Protein
Genes (5): LAMC1, LAMA5, COL1A1, NID1, COL1A2
